Gene lists read by software from the paper's tables and supplementary files (Rummagene). Names were converted to human gene symbols, whatever the organism studied; row order is not kept.

Genes (9): C12orf57, C2, C3, C4A, C5, C6, C9, PLAC8, SUPT20H
Column: SC-016-D5SC01431J-s001.pdf-13-Atom_1

Genes (7): C12orf57, C2, C4A, C5, C6, PLAC8, SUPT20H
Column: SC-016-D5SC01431J-s001.pdf-13-Atom_2

Paper: PMC12117579
